Paper: PMC10208104
Gene lists read by software from the paper's tables and supplementary files (Rummagene). Names were converted to human gene symbols, whatever the organism studied; row order is not kept.

Column: mbc-34-ar59.pdf-2-Unnamed_0
Genes (6): SSTR3, HTR6, IFT20, RAB8A, IFT43, KIF3A
